Source: Rummagene, which extracts columns of genes from supplementary tables. Genes are given as human symbols even where the study used another organism, and not in the table's order.

Genes (10): STAT3, IL6, AKT1, NOS3, MAPK3, PTEN, PTGS2, MAPK1, CAT, EGFR
Column: Table5.docx-0-Gene_symbol
Caption: Click here for additional data file

Genes (161): IL6, MAPK10, SIRT1, SLC6A4, ADRB2, LDLR, HMOX1, MMP3, ESR2, NR3C2, AR, CCL2, DPP4, PTGS2, CYP2C9, CD14, F7, MAPK14, PRKCD, CD40LG, ACACA, CES1, CDK4, GSR, RB1, CXCL2, XDH, MMP2, PIK3CG, MYC, RELA, ERBB2, CDKN1A, ACHE, ABCC1, FASN, CXCL10, PRSS1, AHR, IL10, CYP1A1, HSP90AA1, HMGCR, RUNX2, IL2, IL1B, STAT3, EGFR, HIF1A, OLR1, BAD, NR1I3, PON1, TNF, IL1A, FOS, JUN, HK2, KDR, PRKCB, PTGS1, CYP3A4, MAPK1, CCND1, MMP9, CTSD, MMP1, MGAM, NQO1, CDK2, CYP2B6, PLAU, INSR, CASP3, MAOA, PRKACA, CYP19A1, MTTP, IL4, SLC2A1, PPARA, ADIPOQ, E2F1, AKR1B1, THBD, IGF2, SLC2A4, HSPA5, CASP8, ICAM1, BCL2, PLAT, AKT1, STAT1, PPARG, LBP, GJA1, BIRC5, CASP9, PTPN1, CYP2E1, FN1, NOS2, ESR1, RAF1, ERBB3, JAK2, PPP3CA, IGFBP3, RXRA, SLPI, CYCS, ADRB1, PTEN, SREBF1, MCL1, CHEK2, MAPK3, NFKBIA, HTR2A, MPO, OPRM1, CASP7, MT-ND6, CDK1, NR1I2, COL3A1, CXCL8, F3, PARP1, IKBKB, DRD2, VCAM1, ALOX5, GSTM1, BAX, FASLG, CRP, SPP1, SOD1, GSK3B, BCL2L1, F10, SELE, CAT, UGT1A1, SERPINE1, CTNNB1, HSPB1, APOB, CAV1, MAPK8, IFNG, TP53, NFE2L2, PPARD, PRKCA, NOS3, TGFB1, ODC1, F2
Column: Table4.docx-0-Gene_symbol
Caption: Click here for additional data file

Paper: PMC9176298
